Paper: PMC5059612
Gene lists read by software from the paper's tables and supplementary files (Rummagene). Names were converted to human gene symbols, whatever the organism studied; row order is not kept.

Column: 7230987.f1.docx-0-Gene
Caption: The supplementary material provides the immunophenotype comparison for negative MSC markers, the images of cell growth occurring during in vitro wound closure, the dose response cytotoxic effect of H2O2, the primer list used for RT-qPCR experiments
Genes (6): DMP1 LSS NANOG POU5F1 RUNX2 SOX2
